Gene lists read by software from the paper's tables and supplementary files (Rummagene). Names were converted to human gene symbols, whatever the organism studied; row order is not kept.

Genes (48): PDGFRB PIK3CA AKT2 NRAS NCOR2 CDKN2A PDGFRA NTRK1 IDH1 BRAF STK11 CTNNB1 KIT AKT1 HRAS NF2 ATM TP53 TSHR ZNF148 MED12 OFD1 CHEK2 AXIN1 EIF1AX RBM10 RET APC EZH1 TG CDKN1B NF1 CDKN2C MET NOTCH1 TERT EGFR RAC1 ALK MEN1 ERBB2 PTEN RB1 KRAS SPOP GNAS CDKN2B PPARG
Column: 40291_2024_721_MOESM1_ESM.xlsx-SNV-snv_gene; 40291_2024_721_MOESM4_ESM.csv--snv_gene

Genes (19): CCDC6 SQSTM1 PRKCQ MAT2B TTC27 SSBP2 NCOA4 TPM3 TMEM26 SLITRK5 NEMP2 MBD5 ABLIM1 TRIM27 TBC1D22A ACBD5 TPR PTPN4 GRIPAP1
Column: 40291_2024_721_MOESM1_ESM.xlsx-fusion-gene2

Genes (16): SSBP2 ACBD5 NCOA4 TPM3 TRIM27 MAT2B ABLIM1 PTPN4 CCDC6 GRIPAP1 TBC1D22A TTC27 MBD5 PRKCQ TMEM26 TPR
Column: 40291_2024_721_MOESM3_ESM.csv--gene2

Paper: PMC11349796
